Paper: PMC12661044 (part 8 of 12)
Gene lists read by software from the paper's tables and supplementary files (Rummagene). Names were converted to human gene symbols, whatever the organism studied; row order is not kept.

Column: 41598_2025_23435_MOESM9_ESM.xlsx-GDSC_TCGA_EGFRi_EM_Cet-Gene_Symbol
Genes (844): C19orf33 ZNF107 AKNA MICAL1 MEF2C KRT4 SOCS6 MGST1 CTNNA1 HCLS1 SACK1B LIMCH1 RBM47 IRF4 FLNC ATAD5 LMNA SVIL FUCA2 SH2D3A PLIN2 FZD7 FOXA1 DUSP6 CDH3 SNX9 GPNMB DKK1 EVA1A ZNF462 ARRDC1 MITF USP43 TGFBI IFIT1 TM4SF1 GNPDA1 TMEM45A C1R DSC3 STEAP1 DAB2 DOCK2 NIBAN3 LOX ARHGAP29 KRT8 CSK RHBDL2 DDX60 CEBPD HES6 RAB31 PRKD1 CCR7 ACTN1 BTK SLC44A3 PON2 AK4 GRHL1 PLS3 ARMCX2 SHTN1 TMEM47 ASPHD1 RGS16 P4HA2 CYFIP2 GULP1 PKP1 CALB1 GOLM1 TCF4 CD9 TNFSF10 PRSS8 IL20RB SLC67A1 DCK SPRR1B MMP10 ANXA1 IRX2 GCHFR RHOH CORO1A SELL PNMA8A C1orf198 NCKAP1 SASH3 COL17A1 CHMP4C SPINT2 ARHGAP30 ASPH KRT80 GPRC5A FSTL1 BATF CD19 COL4A5 LAMA5 TUBB6 JUN MCOLN2 LAMC1 SCARB2 PHLDA2 SLAIN1 NECTIN3 TSPAN13 TIPE2 KHDRBS3 PRRG1 EFEMP1 MAP7 GEM WIPF1 SERPINB2 AGRN SH3BGRL MSANTD3 GPX2 CD48 FNBP1 HTRA1 ANK3 ARL4C LY75 RBM38 HACD1 LY6K ARHGAP45 PTPN6 ITGB5 CPE S1PR5 BLK BMP4 LAMA3 PTPN12 HLA-DMB GPR65 ESRP1 CLEC2D PALLD NCKAP1L ENAH SOWAHC RAB25 TNFAIP8 PXDC1 TPD52L1 TWIST1 TNC MTCL1 RASEF BNC1 FYN SERPINB1 COL18A1 SORL1 SERPINB5 PPP1R13L CD300A CYP1B1 TRIM22 HSPA2 PRAME ANXA3 THAP10 HMGB1 LGALS1 LLGL2 ANXA4 TCEAL3 GSN LRRC1 FHL2 N4BP2L1 SDC4 TNFRSF12A ITPRIPL2 MBOAT2 RAB20 ANXA6 METRNL TP63 ZCCHC7 TEAD4 PLSCR1 RRAS SYTL1 CD37 DSG2 KLK5 CCN2 LDLRAD4 GTSF1 MARVELD3 SPATS2L ERRFI1 CHGA NRN1 CD72 LSR VAV1 ATF5 CORO2A DMKN LCP1 OPTN ID1 LST1 THBS1 KRT13 KLHL6 SACK1A PTPN22 BDNF ITGB1 FGD6 GNA11 PTGFRN PLCG2 PIK3AP1 TMC4 COL4A2 DSC2 SCML1 ITGB6 GPR18 ZNF100 PYCARD POGLUT3 TJP2 TNNT1 LYPD3 ADM LGALS3 ADAM9 SPP1 PRKCZ RNF130 ATP9A APBB1IP DUSP5 LPXN CRABP2 ALDH1A1 GNG12 EVI2A PVRIG NUP210 FOXC1 CAPG MS4A1 GAL MATN2 BAMBI TBC1D2 IRF6 CELSR1 MLPH SPN NQO1 CXCL2 AKAP12 KCNK1 ST6GALNAC2 GNG11 KRT15 TSPAN4 GJB3 CST3 ATP1B1 PPP1R14C IL21R SRPX2 CFAP251 CD52 HOOK1 CASP4 TRAF3IP3 ADGRA3 MXRA7 DOCK8 ITGA2 SFN CAPN2 MID1 KRT23 JUP CYP24A1 DEF6 EPHA2 SERINC2 IFTAP OSBPL1A NREP S100A14 C1S SIT1 SEMA3C GRB10 FBXO32 RNASE4 NCF4 EPB41L4A EGR1 RAB38 SDC2 CASP1 COL1A2 MYO6 LAPTM5 TCL1A MISP DDR1 NRROS GYPC NT5E CD79A CLDN4 SYK MAP1B BIK RND3 SERPINE1 TIMP1 HLA-DRA NFIB DOCK10 SCG2 NUPR1 FNDC3B SEPTIN6 RHPN2 ADA MECOM SUSD3 GPRC5C TBC1D10C MXRA5 RNF182 TEX19 TMBIM1 PAPSS2 KLF5 EDN1 PRKAG2 S100P SNAI2 MAP4K1 AVPI1 CXCR4 BACH2 RASGRP2 FAT2 MYO1G KRT7 SGK1 IKZF1 C1orf116 S100A11 CD74 ANO1 BAG3 COL8A1 PPP1R26 SH3PXD2B PRXL2A COL4A1 ACSL5 EMP1 ARHGAP15 GTF2IRD1 EHF ELF3 CAV1 GALNT18 DENND2D MFNG E2F2 SAMSN1 JAG1 TLE1 WLS PAM VIM TRIP6 XDH PLEK2 BHLHE40 AHNAK2 CHN1 SEMA4A PRSS23 PKP2 CXCL16 AJUBA PLEKHO1 ALDH5A1 RIPOR2 CD3D TSPAN5 RGS20 FKBP10 SH2D4A LAT2 EFNA1 F11R PATJ LARP6 ZEB1 SPINT1 CD44 MYO1C TPBG PLEK RNF128 PRKCH RIN2 NECTIN2 CTSS NHSL3 LAD1 PCDH9 TNFRSF11B DSP LCN2 BAIAP2L1 CRYBG2 POPDC3 P2RY2 IL18 ARHGEF5 SERPINF1 CDCP1 ANKRD1 LYPD6B SOX9 RHOV PROSER2 RABGAP1L ZNF22 S100A8 BACE2 ITM2A INHBB GNAI1 GATA6 TANC2 VSNL1 PHLDA1 NR2F2 CNKSR3 EMB TLCD1 RAB32 RAI14 FRMD6 TIMP2 DHRS3 PAWR PLOD2 CTDSPL PTPRC KRT81 GBP6 ZNF165 APOBEC3B CCDC28B LY96 NTN4 TGFB1I1 HPCAL1 SSBP2 CELF2 FAM114A1 MB MYLK TMEM131L IRAG2 TFAP2C ITGA6 CD27 TUBB3 PMP22 KRTCAP3 ASS1 GCSAM CA2 EMP3 RAB11FIP5 TJP1 PLOD1 CAP2 RAB13 IGLL1 ADORA2B KRT17 MPZL2 SULF2 KRT6A GAS2L3 SACS GRAMD2B CD69 PDE7A WWC1 SCEL LOXL1 PSTPIP2 KCTD1 EAF2 PYGL MND1 AHNAK LCK RAB17 CHI3L2 CNTRL ITGAL EXT1 AHR CCN1 KLK8 MARCKS FCGRT YAP1 KLF4 MYOF S100A10 LAMB2 PTPRM ZBED2 KRT18 AKR1C2 C3 TMEM40 TNFRSF21 CD109 EGFR ALDH3A1 MICALL2 ARL14 LDAF1 GCNT3 TRIB2 CEP15 TMEM51 RAC2 ICAM2 SAT1 TGFBR3 FLI1 GRK3 LRP11 IL1A CSF2RB TPM1 FN1 TINAGL1 FOSL1 COL6A3 DNAJC12 SERPINH1 VEGFC CTSA PLEKHA1 GAS6 CKB FOXE1 PIR LAMC2 P3H4 FOXF2 LDOC1 PTK2 TUBA4A SERTAD4 SGCE DNAJA4 TESC NMU TSPAN6 LAMB1 SRXN1 CD276 DPYSL3 FYB1 ZNF92 CXCL1 SPOCK1 FZD6 CDS1 SSH3 RIMS3 DUSP1 BTG2 FXYD3 CYFIP1 SIX4 PLBD1 MIMS2 EBF1 KRT19 PYGB CSTA LACTB2 KDF1 DSG3 CADM1 KRT14 CCDC80 TFPI OAT PHLDB2 TGIF1 PTPRF SACK1H LAMB3 MET TUBB2A EVI2B VGLL1 FGFR3 FERMT1 LITAF DLC1 SNX24 ITGA4 SDC1 TRIM2 DHX32 APOBEC3G CTTN RHOD PLAT S100A2 CNN3 DTX4 NAV2 ESRP2 SYTL2 PKP3 SEMA3A CALD1 EPS8L2 TASL MUC20 GRB7 ELF1 SMARCA1 NNMT EPPK1 NPDC1 PDLIM1 NFKBIZ ZFP82 ALDH1A3 SEPTIN1 SLA IL1B ZNF671 PTHLH PRKCB ARHGDIB TANC1 IL13RA1 KRT6B RASAL3 FERMT3 UACA CDC42BPB PI3 KRT5 ABLIM1 HVCN1 AXL AFAP1 FOXQ1 CTSV RAG2 PERP LGMN ZNF750 ME1 CRY1 MYB STC2 CYTIP SHROOM3 DCBLD2 GALNT11 PLPP3 ITGB2 SRPX IFI16 TAF4B ST14 DLK2 BCAR3 P2RY10 PLAAT4 FAM117A GDF15 RAB34 IGF2BP2 GLCCI1 INSM1 LTBR MAPK13 PLCL2 CD59 CDH2 WNT10A LGALS3BP FOS SERPINB6 DUSP2 CD22 ACAP1 CTHRC1 DOCK11 STARD10 MGST3 CLDN7 DNTT BLNK COCH GIPC1 TIFA HLA-DPB1 FAP CD38 LCP2 PDGFC ALDH3A2 MMP14 CRAT AKR1C1 QSOX1 INPP1 ARHGAP4 RHOBTB3 AMIGO2 PPARG ZBTB38 SH2D3C ABCC3 QPRT CAPNS2 IRF8 EPS8 LUM DTX1 FERMT2 ASAP2 PLAU KLC3 TUSC3 NIBAN2 PTPRK EPCAM TSPAN8 ENC1 MGAT4B CKAP4 ATP8B1 APP PIMREG LIMA1 PAG1 RBFOX2 ERP27 ST6GAL1 BLVRA DACH1 FCRLA FBXO27 SLC43A1 PIK3CG RAG1 PMEPA1 CCND1 PRSS16 RUBCNL MMP13 TRIM47 PLS1 COL7A1 GPX7 TESPA1 CDH1 STAMBPL1 RCSD1 JAG2 CBFA2T3 SERPINE2 WFDC2 RUNX3 IGFBP3 HOXB2 MYO1B TACSTD2 FAT1 MOCOS ARHGEF10 SPRY2 LATS2 TAF5 CD53 WWTR1 RFXAP RASSF2 CMTM4 CEMIP2 CBR3 GALNT3 RRAGD PLK2 SQOR S100A7 AP1S2 S100A16 FARP1 DUSP4 GPX8 F3 TOM1L1 GBP3 RFTN1 MMP7 CTBP2 UPP1 YES1 LURAP1L LEF1 SNX7 OLR1

Column: 41598_2025_23435_MOESM9_ESM.xlsx-GDSC_TCGA_EGFRi_EC_Cet-Gene_Symbol; 41598_2025_23435_MOESM9_ESM.xlsx-GDSC_PDX_TCGA_EGFRi_EC_Cet_S1-Gene_Symbol; 41598_2025_23435_MOESM9_ESM.xlsx-GDSC_PDX_TCGA_EGFRi_EC_Cet_S3-Gene_Symbol
Genes (940): CHMP4C RAI14 SYTL1 MYOF POPDC3 NRN1 KRT18 SAMSN1 DOCK2 LPXN SH2D3A IRF6 FOXE1 CD52 GALNT3 ALDH1A3 DMKN CLDN7 TUSC1 GRAP CYP24A1 MLF1 PLOD2 APBB1IP JUN SAA1 LAMA3 NPDC1 DNTT TUBB2B P2RY2 RIN2 TRNP1 FKBP10 MSANTD3 ALDH3A2 DNAJC12 SACS PTGFRN EPPK1 FERMT3 DCBLD2 GRB10 TRIB2 RASEF HPCAL1 DUSP5 FOXC1 BAMBI CLMB HLA-DMB CTDSPL MYO1C AKAP12 GNAI1 COL18A1 PYGL MICAL1 NCKAP1 FSTL1 INSM1 TUBB6 PATJ RHOD RAB17 SLC44A3 DUSP1 KRT13 GJB5 PLAU RFTN1 TMEM51 STEAP1 DSG2 EFNA1 MYLK HLA-DQA1 CBFA2T3 LAD1 ATP9A LTB CRYBG2 SSBP2 PLAUR GCNT3 FERMT2 PI3 NFIB CAPNS2 ZNF101 TMPRSS4 PCBD1 LY96 SPINT2 CCN2 NQO2 GPR18 ANK3 CHGA MBOAT2 NREP CTSA TMBIM1 CDH1 RGS20 RAB38 RHOBTB3 COL6A3 CPE TFAP2C RHBDL2 YES1 LRP11 AGR2 JAG1 RGS16 PTPRCAP FOSL1 QSOX1 RAB31 RIMS3 SPN ERRFI1 LURAP1L TSPAN8 BCAR3 RHPN2 DSC3 MYO1B CNTRL HLA-DPA1 CD83 ESRP2 CD48 ANO1 SPP1 DSC2 C1R KCNK1 GIPC1 PNMA8A LYPD6B PKP1 CTNNA1 GNG12 ADA STC2 CBR1 C19orf33 KLK5 CLEC2D GPNMB ITGB1 DDX60 TNFSF10 IL18 AIF1 NECTIN3 TUBA1A PLEKHA1 CTTN CLDN4 CNN3 ZBTB38 DUSP4 TJP2 TES ITGA6 LACTB2 BAIAP2L1 MGLL TSPAN13 SGCE IL1A MIMS2 MND1 S1PR5 CDC42EP3 SDC4 ME1 PALLD DACH1 MET GTSF1 KRT5 CD79A CCR7 SEMA4A NRROS COL1A2 DOCK10 MMP7 CALD1 HES1 KLF4 ATP8B1 FBXO32 SIT1 ADIRF ARHGAP15 NECTIN2 PTGES LTBR CAPG LYPD3 ALOX5AP FNBP1 POU2AF1 DUSP23 SPRY2 GYPC SPOCK1 CTSB COL7A1 CD9 GDF15 COXFA4L3 PIK3AP1 ITGB2 PTPRF PYCARD TANC1 SH3PXD2B PTPRC COL8A1 MMP13 CD151 TRIM2 CAV1 ZNF107 AQP3 EMP3 PPP1R14C GAS6 RAB13 PRSS23 MLPH EGFR SOCS6 EPCAM PLSCR1 CXCL1 ACTN1 ZBED2 EPS8L2 P4HA2 RAG2 CTSZ MARCKS RNF130 C3 PLS1 HTRA1 WIPF1 HOOK1 ARRDC1 TNFRSF12A GBP6 PDLIM1 SERPINB1 FUCA2 KRT23 TP53I3 AHNAK SPINT1 PLCL2 IRF8 STAP1 CORO1A PRKD1 RUBCNL THAP10 ARHGDIB MDK PHLDA1 CD300A S100A11 SERPINE1 KRT80 PTHLH RNASEH2B SLC43A1 PTPRK OTUD1 STAMBPL1 NAV2 ZNF462 TUSC3 GIMAP2 CLDN1 LEF1 MUC20 TRIM29 TRIP6 DKK1 PROCR ANXA5 TMEM98 LMO2 NMU PLK2 MMP10 PRXL2A DSP FLNC LGALS3 TESC NNMT ABLIM1 DCK AP1M2 TSTD1 UACA INHBB TJP1 FTH1 ICAM2 YAP1 PMEPA1 SULF2 CNRIP1 ARL4C CST3 CD72 SGK1 TM4SF1 PCDH9 KRT8 PAG1 SERPINB6 KCTD1 POGLUT3 TMEM158 FGD6 CNKSR3 TACSTD2 MTCL1 HEBP1 ANXA4 PDGFC CD44 BAG3 PRXL2C PTPN22 IL20RB PLEK S100A13 C1S TUBA4A CD3D FAT1 DAPP1 TNFRSF17 RRAS EVI2A SERTAD4 WWTR1 PTGR1 EPS8 LAMB2 CD53 SNX7 GATA6 ABCC3 LAMB1 CFAP251 TCF4 SPRR1B TEAD4 SCEL PAWR LDLRAD4 E2F2 EVI2B EPB41L4A SUSD3 KRT17 HMGB1 CCND1 ATP1B1 FAM117A CCDC80 LSR IGF2BP2 GCSAM TMEM131L RAB25 CXCL2 PLCG2 TGFB1I1 DTX1 RHOC HSPA1A ADRB2 LY75 MYO6 EXT1 RAB11FIP5 FOXQ1 GSN FAM114A1 CKAP4 FBXO27 CDC42BPB OVOL2 RABGAP1L IL21R AK4 COL17A1 CEMIP2 TRAF3IP3 CD59 ZNF92 MAPK13 S100A6 CD22 PDZK1IP1 WLS ADAM9 KHDRBS3 KRT7 NIBAN2 PROSER2 TAF5 RGS13 LAPTM4B BMP4 SNX9 TMEM40 ASAP2 CAMK2N1 RASGRP2 CD38 IGFBP3 LLGL2 HVCN1 LGMN AXL EMP2 SLPI SLC67A1 CTHRC1 S100A10 PPP1R26 QPRT ENAH INPP1 MITF SQOR ST14 CD276 CTBP2 PRRG4 SQSTM1 ALDH1A1 ZNF750 LDAF1 CADM1 NR2F2 PAPSS2 HSPA2 CYP1B1 CD109 RBM38 GAS1 RNF182 PDE7A WNT10A GNPDA1 GBP3 ST6GALNAC2 DAB2 SRXN1 ST6GAL1 LATS2 SEMA3C CAP2 TFPI ASS1 CEBPD EDN1 S100A8 C16orf54 PTK2 IFI27 GNAQ LIMCH1 CRYAB SACK1H EPHA2 PRKCH ANXA6 GAL OPTN SERPINF1 ZCCHC7 TOM1L1 MAP1B SORL1 RNASE4 C1orf116 BLVRA CAPN2 TINAGL1 WDFY4 LY6K SPARC ID1 TBC1D10C ACAP1 SERPINE2 PHLDA2 ITPRIPL2 STAP2 GCHFR ARHGAP19 MISP S100A9 NCKAP1L FGFBP1 FN1 SDC1 CFL2 PLPP2 PON2 PLAAT4 RAB20 RIPOR2 IFTAP ATAD5 GJB2 DDR1 ADGRA3 COCH ERP27 TMC4 P2RX5 LAT2 ZNF165 USP43 ARL14 CTSL COL4A1 SNAI2 CYTIP CASP4 S100A14 RAG1 ADM RUNX3 CKB MXRA7 LCP1 DTX4 STARD10 PKP2 ARHGEF10 VEGFC TMEM45A RCSD1 ALDH5A1 AKR1C1 HCST SCG2 RAB32 ARHGAP30 LY6D TENT5A TIMP2 PRSS16 PIK3CG ATF5 PRKCB IGFBP7 HES6 NQO1 ITGB5 SACK1A PLPP3 TNFAIP8 TGIF1 IRAG2 BTG2 F3 FXYD3 SERPINB2 GSTA4 RHOH GPRC5A GPX2 CD19 FAT2 DSG3 LCN2 PRKAG2 ELF3 ARHGEF5 ANKRD1 LOXL1 SH2D4A SH2D3C LY86 ESRP1 FST CLIC3 CLECL1 SELENOW TCL1A TBC1D2 PRR15 CA2 GTF2IRD1 HOXB2 IRX2 TPD52L1 DUSP6 SHTN1 FHL2 OLR1 PLOD1 BHLHE40 AHNAK2 KRT4 LMNA FERMT1 SSH3 SNX24 FNDC3B EFEMP1 GPX7 PPARG PRSS8 TLE1 GJB6 SLA OAT XDH NIBAN3 AHR EAF2 IFI16 TLCD1 LRRC1 TAF4B FCGRT TESPA1 SERINC2 MGST2 HLA-DRA EMB DENND2D CDH2 RBM47 SYTL2 KLC3 ZNF100 TGFBR3 ASPHD1 VAMP8 LIMA1 ITGAL ARHGAP29 IKZF1 ZNF22 BACE2 AMIGO2 KRT19 VIM ARHGAP45 NHSL3 NTN4 ITGB6 GJB3 MECOM MCOLN2 FYN BATF IGFBP6 ASPH DNAJA4 RASAL3 ANXA3 LCK GOLM1 APP GLCCI1 RND3 GPR65 LAMC1 TPM1 PAM ALDH3A1 VSNL1 GALNT18 FYB1 IFIT1 BASP1 HTATIP2 PLEKHO1 CBR3 CRABP2 RASSF2 LCP2 TPBG MT2A CYBA DLC1 PTPN6 CMTM4 FOXF2 MAP4K1 PXDC1 DPYSL3 ZFP82 UCHL1 SCG5 PLEK2 TSPAN5 AFAP1 SELL KRT6B SOWAHC ANXA2 TIPE2 PERP KRT14 MPZL2 TWIST1 GAS2L3 KRT15 ITGA4 CXCL8 BDNF JAG2 CASP1 S100P F11R KRT81 SDC2 FOXD1 GNG11 P3H4 PTPRM CELF2 THBS1 MAL2 HLA-DMA IER3 VAV1 PIMREG SPATS2L RRAGD WWC1 KRT6A EMP1 NUPR1 TWF1 AJUBA GRB7 CSK ELF1 PPP1R13L OSBPL1A CTSS MARVELD3 CD37 CHI3L2 TGFBI TNFRSF11B GPRC5C FARP1 SPR MOCOS MLLT11 CD63 PLIN2 KLK8 S100A7 AKNA KLHL6 FAP LAMA5 NFKBIZ SRGN EGR1 AREG DLK2 PHLDB2 PVRIG CD79B FOS SACK1B TSPAN15 SYK GULP1 TRIM22 SVIL EBF1 NT5E AKR1C2 UPP1 ENC1 BLNK SOX9 LGALS3BP LAPTM5 OCIAD2 CEP15 CDCP1 FZD6 FRMD6 ACSL5 MICALL2 SIX4 IER5L CCDC28B CXCL16 TP63 MS4A1 GALNT11 EHF TSPAN4 HCLS1 ADORA2B PLAT LYL1 DUSP2 LARP6 SERPINB5 STX2 C1orf198 RHOV FZD7 CXCR4 CTSV PTPN12 NLRC3 LUM GRAMD2B MGST1 EVA1A JUP TNC PPIC SCARB2 ARMH1 SEMA3A MT1E SMAGP CORO2A CD27 WFDC2 BLVRB SFN TANC2 S100A16 CSTA FOXA1 CDH3 KLF5 PMP22 TNFRSF21 GEM ANXA1 LAMC2 EVL EML6 RFXAP MGAT4B LST1 S100A2 RAB34 TIFA PSTPIP2 ZEB1 ARHGAP23 GRHL1 DHRS3 MEF2C GNG7 N4BP2L1 CD69 HLA-DPB1 SERPINH1 HACD1 PLBD1 CALB1 CCN1 MYO1G PYGB SHROOM3 JCHAIN TUBB2A GPX8 CDS1 TRIM47 COL4A2 FLI1 BLK GPR87 MMP14 CST6 TSPAN1 LITAF CRY1 MGST3 BACH2 NUP210 CD74 BCL7A TNNT1 BNC1 DEF6 ITGA2 PARVA IL1B FCRLA TEX19 KDF1 LOX HSPA1B MATN2 SLAIN1 CYFIP2 KRTCAP3 CTSH ZNF671 DHX32 FAM216A MAP7 CHN1 CRAT AVPI1 CAST MYB GNA11 CAV2 GMFG LAMB3 FGFR3

Column: 41598_2025_23435_MOESM9_ESM.xlsx-GDSC_TCGA_EGFRi_EMC_Cet-Gene_Symbol
Genes (791): CCR7 GEM HPCAL1 ARHGDIB PTPRK FOSL1 S100A14 RAB13 NIBAN3 GLCCI1 PTPRF SERTAD4 STARD10 YES1 SERPINB5 CAP2 DNAJA4 CHN1 CAPN2 ALDH3A1 POGLUT3 RASSF2 RHPN2 MYB CD72 DUSP4 GPRC5A GIPC1 MOCOS IL21R LGALS3BP LCP2 SQOR EHF UPP1 ARHGAP29 STC2 CTBP2 PKP1 FXYD3 STEAP1 PAG1 NFIB HOXB2 SPINT1 COL4A1 CD52 SULF2 HTRA1 SNX7 TRIM2 CKB MECOM TLCD1 GAS2L3 RAB25 BLK LATS2 ICAM2 CLDN7 DMKN PLEKHA1 LRP11 BATF DDR1 ASS1 FOXQ1 RAB17 FERMT2 TNNT1 KRT7 LOX ID1 CDS1 CXCL2 KRT14 CEMIP2 DAB2 MTCL1 PVRIG GULP1 TNFRSF11B VAV1 ERRFI1 TNFAIP8 SPP1 TEAD4 EMB SPOCK1 CALB1 EVA1A PLEKHO1 RAB11FIP5 EPS8L2 SYTL2 SLC43A1 PTPRM ZNF92 LIMA1 FOXE1 NT5E FOXA1 HLA-DRA RGS16 PLCL2 SEMA3A P4HA2 COL6A3 ELF1 IRF6 CSK CD22 MYLK RHOV SHROOM3 FERMT3 SOX9 CDCP1 ASPH ANXA1 PPP1R26 CSTA TP63 TGFBI MAP7 CDH1 TSPAN5 TANC1 CTDSPL COL8A1 LYPD6B ZNF462 TANC2 PKP2 ANKRD1 GOLM1 PCDH9 WNT10A N4BP2L1 PXDC1 TIPE2 SDC2 APBB1IP CKAP4 CBFA2T3 DCK EGR1 LARP6 TOM1L1 TACSTD2 TFAP2C FKBP10 ALDH1A3 GNPDA1 PLEK2 PYGL GCSAM FBXO32 DEF6 PLBD1 CEBPD MGST3 RBM38 DENND2D PLOD1 SEMA3C RAI14 LSR EFNA1 LDLRAD4 DSG2 FCRLA FLI1 COL17A1 CD109 KLF4 INPP1 MMP10 LITAF RHBDL2 EPPK1 KHDRBS3 GAS6 TINAGL1 NAV2 SGK1 GDF15 ZNF671 DSP POPDC3 HSPA2 ERP27 TJP1 KRT23 RFTN1 VSNL1 FSTL1 ITGA4 MGAT4B INSM1 KRT80 ZNF750 EVI2B SERPINB1 CD79A PRSS8 LOXL1 BLVRA CTTN ABLIM1 GRB10 PTPN12 IGF2BP2 NR2F2 NRN1 RGS20 NTN4 EBF1 GALNT18 GJB3 HLA-DMB ARHGAP45 LAMA5 CTHRC1 PLAT ZEB1 OAT EPHA2 ADA AKR1C2 SRXN1 FOS S100A8 PIK3CG ANXA6 SPINT2 BCAR3 ATF5 GRAMD2B FOXC1 RBM47 MARVELD3 TIFA CORO2A IL1A ARHGAP30 GNG11 VIM ZBED2 ASAP2 ATP1B1 PAPSS2 HVCN1 BAG3 PLS1 RABGAP1L THBS1 DSC3 P3H4 S100A10 CHI3L2 C1orf198 UACA FYB1 IFI16 CD3D KRT6B SERPINB6 CTNNA1 ARHGEF5 ZCCHC7 CDH3 ARHGEF10 TUBB6 MICAL1 AJUBA ITGA6 ANK3 GALNT3 CD38 PERP FCGRT ITGA2 GRHL1 LAT2 MARCKS FNDC3B TWIST1 ST6GAL1 RFXAP NCKAP1 DUSP6 FZD7 PLIN2 CHGA LEF1 ATP9A ATAD5 HES6 TUBB2A SLC44A3 CNN3 PTGFRN PIK3AP1 BHLHE40 VEGFC CD44 WIPF1 DUSP2 CCN1 CDC42BPB CRABP2 BLNK RUBCNL RIMS3 DHX32 AMIGO2 EMP3 MISP PTK2 PYCARD TSPAN13 PHLDA1 ALDH1A1 CD19 SORL1 AFAP1 ITGB2 CBR3 OSBPL1A MMP7 AHNAK SERPINF1 LY75 GCNT3 DOCK10 GATA6 SERPINE2 OLR1 SPN PAWR TGFBR3 TAF4B DLK2 SPATS2L BTG2 KLHL6 EDN1 EFEMP1 CMTM4 PHLDA2 DACH1 PMP22 IRAG2 PRKD1 CLEC2D SLAIN1 PRKAG2 PYGB CTSA ME1 FLNC AKR1C1 E2F2 PLSCR1 PSTPIP2 TSPAN8 KRT13 MGST1 LURAP1L LST1 BAMBI CXCR4 RNASE4 ZNF107 C1R SEMA4A LMNA LPXN ITGB6 CPE COL4A2 ELF3 PRKCH CA2 FAM117A CYTIP PDE7A SLA FYN NPDC1 GNAI1 GRB7 FUCA2 MND1 COCH DSG3 GPNMB FERMT1 GTF2IRD1 JAG1 EGFR S100A11 EMP1 ITGAL JUN PMEPA1 INHBB GPR18 CADM1 HCLS1 DNTT ASPHD1 IKZF1 KCTD1 CAPNS2 ALDH5A1 BAIAP2L1 ATP8B1 KLK5 ACSL5 SPRR1B ST6GALNAC2 S100P SYTL1 MIMS2 PLEK CYP24A1 RHOD BACH2 PTPN22 DTX4 CD53 GBP3 GPX2 KRT8 LAMB2 KLC3 HOOK1 USP43 SACS MYO6 TNFRSF12A S100A7 ARHGAP15 GSN DLC1 IFIT1 TESPA1 CDH2 F11R RAG1 TMEM51 DKK1 LDAF1 SSH3 CCDC28B FAM114A1 KRT15 TUBA4A IFTAP CYFIP2 SACK1H RAB20 GCHFR LTBR TNFRSF21 WLS IRX2 CRYBG2 MET NNMT BMP4 RRAS RASEF TEX19 FAP ADORA2B SH2D3C MYO1C SCARB2 MPZL2 SAMSN1 MBOAT2 FGFR3 SYK PTPRC IL1B NQO1 CXCL1 PRXL2A AXL PTPN6 FOXF2 LY6K KRT6A EPCAM SERINC2 RHOBTB3 FAT2 SERPINE1 NREP TIMP2 NMU CHMP4C PPARG SDC1 MICALL2 COL18A1 MYOF NIBAN2 ESRP1 F3 LCK TGFB1I1 PHLDB2 TBC1D2 FARP1 LY96 CNKSR3 RCSD1 RUNX3 EVI2A LAMA3 BACE2 WFDC2 DNAJC12 EXT1 PRSS23 GALNT11 AK4 RIN2 EAF2 RAB34 FN1 AKAP12 COL1A2 RHOH MMP14 APP TPD52L1 LUM C19orf33 GAL ADM CST3 ANXA3 KLK8 KDF1 PLPP3 LCN2 SOCS6 TJP2 PRKCB ST14 CCDC80 HMGB1 RAG2 TNC NCKAP1L RRAGD PIMREG CASP1 TAF5 CCN2 AHNAK2 SERPINB2 LAD1 FBXO27 MAP1B MAP4K1 TGIF1 TRIM22 MXRA7 PAM CCND1 NRROS CD300A MAPK13 ITGB1 AKNA S1PR5 QSOX1 GNG12 FAT1 MLPH RAB32 CEP15 CXCL16 PNMA8A PRSS16 PLK2 ZNF100 KRT5 DSC2 SLC67A1 C1S TPM1 RNF130 CASP4 NUPR1 CNTRL TMEM131L CD69 ADAM9 TNFSF10 ANXA4 ENC1 LIMCH1 TM4SF1 PON2 SACK1A SFN NFKBIZ C3 TMEM40 MYO1B KCNK1 IGFBP3 ZFP82 PALLD SIX4 ADGRA3 NECTIN2 CD27 IL18 NECTIN3 TMC4 TMEM45A PI3 CELF2 PPP1R14C SERPINH1 JUP KRT17 RIPOR2 SH3PXD2B SCG2 GBP6 PLOD2 DOCK2 MEF2C P2RY2 PTHLH EPS8 FGD6 GYPC MUC20 GPX7 TBC1D10C ZBTB38 NUP210 ITPRIPL2 PATJ ENAH DCBLD2 MMP13 ARL14 SNAI2 SCEL CD74 GTSF1 CD48 ARRDC1 NHSL3 CAV1 TLE1 LGALS3 C1orf116 ALDH3A2 SELL CD37 SNX24 LGMN MYO1G ITGB5 TFPI RND3 FNBP1 LLGL2 YAP1 OPTN PROSER2 ACAP1 ABCC3 BNC1 GNA11 TUSC3 CYP1B1 SOWAHC CLDN4 PPP1R13L CAPG RNF182 DUSP1 CORO1A TSPAN4 HACD1 BDNF KRT18 WWC1 SACK1B DTX1 CRAT SGCE PDGFC TRIB2 LYPD3 SDC4 WWTR1 TRAF3IP3 RAB31 AVPI1 SHTN1 XDH DDX60 EPB41L4A MSANTD3 ESRP2 TRIM47 CRY1 TMBIM1 ARL4C CD9 PDLIM1 SH2D3A CD276 DPYSL3 RAB38 TCL1A LAMC2 FRMD6 DUSP5 RASAL3 KRT81 S100A16 ANO1 SIT1 DHRS3 MITF ZNF165 STAMBPL1 SUSD3 FHL2 IRF8 MS4A1 FZD6 QPRT LAMB3 GPR65 GPX8 COL7A1 PLAU LRRC1 THAP10 KRTCAP3 GPRC5C HLA-DPB1 SSBP2 SVIL PLAAT4 LACTB2 MCOLN2 JAG2 KRT19 ACTN1 SPRY2 RASGRP2 AHR SH2D4A LAMB1 LAMC1 IL20RB LAPTM5 TCF4 CALD1 TESC S100A2 LCP1 KRT4 CTSS TRIP6 TPBG ZNF22 PLCG2 CFAP251 SNX9 KLF5 CTSV CD59 MATN2

Column: 41598_2025_23435_MOESM9_ESM.xlsx-GDSC_PDX_TCGA_MITOSISi_EM_S1-Gene_Symbol; 41598_2025_23435_MOESM9_ESM.xlsx-GDSC_PDX_TCGA_MITOSISi_EM_S3-Gene_Symbol
Genes (845): CDH3 LCK CORO1A SLA FJX1 SEMA3A KRT8 BATF IFT43 ALDH1A3 LCP1 CSAG1 FAM117A STEAP1 TSPAN13 CENPV MB TRAF3IP3 MUC20 C4orf46 DPYSL3 FTH1 ADGRA3 SPRY2 NIBAN2 CEBPD TLCD1 ARHGEF5 P3H4 NELL2 HES1 GSN LY75 USP44 TWF1 TIFA NINJ1 RBBP4 RHOBTB3 GLCCI1 ARHGEF10 SRXN1 CYP24A1 AXL S1PR4 LSR SERPINE2 CCN2 PTGR1 FAM114A1 GIPC1 SERINC2 LAMB1 FLI1 FAM20C PTPRC KRT18 PYCARD RCSD1 SELENOW ANK3 PRKD1 KRT14 S100A6 COL4A2 BAMBI APOBEC3G PLCG2 AP1M2 EMP2 PALLD COL8A1 TRIP6 COL7A1 NQO1 TMEM45A LAT SNX24 RAB13 FOXC1 SUSD3 HVCN1 LDHB ACSS1 NEK6 TOP2B TNFRSF12A BEX1 APBB1IP TNF TSPAN6 ANXA3 ARHGAP30 SIX4 BCL11B HMGN5 DEF6 S100A16 GPX2 PKP3 PLPP3 CDH1 IFITM3 ANXA5 MIMS2 PLOD1 LOXL1 TWIST1 LRP11 MYO1G SCEL ORC1 LITAF MEIS1 PLBD1 TUBB6 HTATIP2 PLAU COL1A2 GPC1 PIK3AP1 SULF2 KLF4 ALPK2 NCKAP1 CALD1 ZBTB38 GCSAM ZFP82 JAKMIP2 TFPI CCND3 IGFBP2 CAST MOCOS MFNG PAG1 TACC2 PRR15 SLCO1B3 IFI6 RAI14 OSBPL1A TCEAL3 CAMSAP2 BLVRA TMEM170B GMFG LMNA ITGB5 KRT19 ADGRL2 CAVIN3 MVP STK10 CDH2 SDC4 WIPI1 TOM1L1 BAIAP2L1 DOCK8 ANXA10 S100A14 PLK2 TNFRSF11B BHLHE40 CAPN2 PITX2 CTSB MX1 CST3 ATAD5 RAB32 RGS20 ITGB1 KRT6A BIN1 DAB2 SEMA3C EFEMP1 SPINT2 NUPR1 MMP7 MISP LAMB3 FBXO43 IL2RG CDC42BPB CEMIP2 CDC42EP3 RUBCNL KDELR3 AJUBA SLC67A1 KRT5 RAB34 SNX7 UGT3A2 P4HA2 PTPN6 CENPU CD276 TUSC3 FGFBP1 KHDRBS3 E2F2 PRSS23 SEC11C RFTN1 NT5E QPCT IGLL1 FES FN1 HSPA1A PLAUR ITGB2 FZD7 FLNC TBC1D2 ADORA2B BIN2 METRN DUSP4 LAMA3 PIK3CG ELF3 CAVIN1 AKR1C1 RBM38 FBXO32 TLE1 CCDC80 CYFIP2 DDR1 CLIC3 MGAT4B DKK3 SLC43A1 EFEMP2 RNASE4 ABCC3 PRRG1 LGALS3 ITGA2 PLOD2 ARHGEF6 WWC1 LAMC1 AHNAK MARCKS TPBG RUNX3 MGST1 SRPX ENC1 XYLT1 ITPRIPL2 TPST1 ALDH5A1 RHBDL2 BMP4 NAV2 LEF1 ANXA4 PINK1 RND3 IGF2BP2 THSD4 RHOD MGLL NCF4 PXDC1 MCM2 RRAS PTGFRN ALK TGFB1I1 HLA-DQB1 ZNF22 GIMAP7 RAMP1 MDK EMP1 ARHGAP29 RAB39B PLEKHA1 DIP2C IRAG2 WLS BAHCC1 CD83 SQSTM1 S100A2 TESC RGS16 ATP8B1 IFI27 SH3D19 PXK SERTAD4 CNN3 ANXA1 ARHGAP4 ESRP2 TFAP2C PLPP2 TSPAN4 CALU INTS6L MATK FOXQ1 COL17A1 FMNL2 APOBEC3B SH3PXD2B GIMAP2 FNDC3B PLEK2 PYGL MYO1B PAPSS2 MOB3A PHLDB2 CTSA CDA ARHGAP45 SVIL MMP14 TIMP3 EVL CRIM1 DOCK11 CAV2 MTUS1 DUSP2 SNX9 KRT7 FOXL2 MYL9 AREG SLC44A3 TMBIM1 PRXL2C ARMH1 POU2AF1 MYO1E MND1 LAMC2 CA12 ACAP1 CYFIP1 LYPD6B INPP1 DUSP23 ASPHD1 MAP1B C19orf33 GRK3 CLDN1 CBFA2T3 CD53 CDCP1 TMEFF2 PDP1 EDN1 BTK UPP1 GNPDA1 GFI1 FILIP1L NECTIN2 GPX8 FAM241B EPHA2 ST8SIA4 CSK SERPINB6 TEAD4 EPCAM CAMK2N1 TP53I3 RAG1 METRNL TBC1D10C SLC43A3 ITGA4 TJP1 TGFBI TSPO CSF2RB TNFSF13B COL18A1 CTSZ LYL1 PTGES STAP2 LUM GNA15 LGALS1 CDC25A RAB38 DPCD CD48 DUSP5 CDS1 SYK RBPMS NTN4 MPZL2 SUMF1 PCBD1 ITGAV LDAF1 SERPINE1 TFPI2 EMB ERRFI1 ATF5 ATP1B1 NRN1 TM4SF1 SSBP2 SERPINH1 MANBAL TRIM47 PMP22 PTPN7 STARD10 GPRC5C SLC38A5 MICALL2 EAF2 N4BP2 MYO6 CTSL KRT15 RNASEH2B GATA6 ZNF100 SH2D4A ITGA6 MLPH ZNF711 FERMT3 RABGAP1L UACA TMEM98 ASAP2 AHNAK2 S100A10 BLVRB JUP PDGFC DOCK10 DCK MPP1 NFATC3 PLXNB2 SPR ZNF107 ANXA2 PDLIM1 OPTN IQGAP2 KIFC3 CFAP251 PRNP RAB25 LGMN PAM ITM2A SRGN PLCL2 NR2F2 LY6K GNG12 AMIGO2 PDE7A COCH GRAMD2B APP MBOAT2 SAMSN1 RAB17 ITGAL MICAL1 SLC16A4 CD44 COL4A1 MYC MYO1C P2RX5 NFIB LBR TSKU GDF15 TSPAN8 RAB31 INHBA CELF2 SAT1 TNNT1 TCEAL9 GSDME SLC17A9 AVPI1 PTPN12 RAC2 EZH2 JUN RBFOX2 FKBP10 SELL DLC1 SOX9 CELSR1 RNF128 AKNA GBP3 SERPINB1 MMP1 F2RL1 BAG3 F3 LARP6 THBS1 SFN EGFR HTRA1 PTPRF LAMP5 DHRS3 PTPRM MSANTD3 FZD6 EXT1 RASAL3 NPDC1 LIMCH1 PLEC LAMB2 PPIC BEND5 GYPC CPE ICAM2 SIPA1L2 E2F8 BACE2 EGR1 GPNMB PRKAG2 PLEKHO1 GEM NFKBIZ PNPLA3 ELF1 C1S AKR1C2 CFL2 DSG2 S100A13 MYCBP2 ME1 FAM43A BCAR3 LTBR STAT5A STC2 PAWR SHROOM3 CYBA KRT17 CCL3 CNTRL CTNNA1 MYB NHSL3 POLQ CBR1 MAP4K1 ENAH FLRT3 IER3 ADRB2 AGR2 CADM1 ZNF462 POPDC3 CARD8 BATF3 TMEM51 FERMT2 IL13RA1 TMEM131L LPXN CD55 C3 LRRC8C CD109 HHEX PTK2 NLRC3 HES4 ITGA3 GTF2IRD1 RHPN2 RASSF2 FAT1 COL16A1 WASL IL2RB MTCL1 ATP9A ZNF708 HSPB8 TBX3 LAPTM4B PPP1R26 INHBB SH2D3C KIF15 PRKCB SDC2 CTTN CTDSPL MECOM PDIK1L GOLM1 CEP15 COPZ2 KRT80 FSTL1 RASEF TNC CLDN7 IFIT1 PPARG CD3D C1R NUP210 FOS TPM2 CD70 GULP1 HEBP1 SHC1 FHL2 TNFAIP8 NRROS DSP LGALS3BP MXRA7 PLAT LAPTM5 HTRA3 EPB41L4B WIPF1 CCND1 PIR GAS1 PTPN22 PPP1R13L ID1 TGM2 ASPH IGFBP6 RIN2 CTSV CTSS MLF1 HCLS1 CTBP2 SCG2 LMO2 TGIF1 PGAP4 HSPA2 AFAP1 GNA11 CCDC28B KRT13 YAP1 CD151 NASP CRABP2 LTBP2 CHI3L2 ST6GAL1 SQOR HMGB1 TANC1 MID1 DHX32 EFNA1 ACSL5 EPS8 TSPAN15 FRMD6 RRAGD GZMB SDC1 MEF2C ST6GALNAC2 GPRC5A CXCL1 MET UGCG GALNT11 CAP2 CD74 PHLDA1 HLA-DPA1 SPATS2L HSPA1B FOSL1 TUBB3 CD59 PTPRK FLNB ODC1 WWTR1 LIG1 GAS6 VRK1 COL4A5 TAF5 TAGLN PVRIG RAB11FIP5 MPDZ ADAMTS1 CHST11 VEGFC AKAP12 TPM1 SNAI2 ARID3A SLAIN1 HIBADH CLEC11A MYO1F RARRES1 MYOF SPARC AHR SGK1 CORO7 CDKN2C PMEPA1 VASN IGFLR1 TMEM40 SATB1 CLDN4 MITF TRIM2 THAP10 RHEX CKAP4 CLEC2B KRT81 SACK1H SRPX2 BDNF BCL2 TNFRSF21 BCL9L CACNA2D3 CD9 TUBB2A CCN1 COL12A1 CXCL2 IRF8 VAV1 NMU COL5A1 LAYN ACTN1 ADM WWC2 EVI2B LMNB1 DKK1 GAS2L3 CYB5R2 HLA-DRB5 BLM ALDH2 ADAM9 SGCE CDC14B EVA1A SLFN11 KLF5 SLC25A19 MYLK AGRN TMC4 TACSTD2 PLS3 TM6SF1 PROSER2 LIMA1 N4BP2L1 ADA HCFC1R1 YES1 RBMS3 CXCR4 NECTIN3 TSC22D1 FUCA2 ZNF92 ALDH3A2 PACSIN3 APLP2 CLIP4 GNAI1 FYN MT1E DCBLD2 C16orf54 CRAT MATN2 TCF4 PARVA LAT2 CD247 AEBP1 ARHGDIB DOCK2 TIMP2 FNBP1 SOWAHC DUSP1 DNAJC12 GALNT3 SYTL2 SMARCA1 RTL8C RFXAP WDFY4

Column: 41598_2025_23435_MOESM9_ESM.xlsx-GDSC_PDX_TCGA_MITOSISi_EM_S2-Gene_Symbol; 41598_2025_23435_MOESM9_ESM.xlsx-GDSC_PDX_TCGA_MITOSISi_EM_S4-Gene_Symbol
Genes (817): S100A6 EMP2 TESC MGLL SLA TAGLN NRROS C1S MECOM IFI6 IFIT1 WWC1 CSAG1 PTPN7 COL17A1 LAMB2 RAB34 PDLIM1 COCH TOM1L1 HTATIP2 ELF1 MEF2C RASAL3 TRIM47 GNAI1 RAB38 BMP4 MTUS1 PLBD1 PTGFRN TNFAIP8 CDKN2C MFNG FAM20C COL1A2 FOS SUMF1 COL4A5 COL7A1 ST8SIA4 HSPA2 MYO6 FZD7 TP53I3 WIPF1 BLVRA TSKU RAB32 TRIP6 PMEPA1 N4BP2L1 ANXA5 METRN SH3PXD2B CELF2 PROSER2 EAF2 JUN PPARG EZH2 EPCAM SERPINB1 RCSD1 RNASE4 NTN4 GFI1 PTPRM AEBP1 PITX2 MSANTD3 RNASEH2B NECTIN3 CYBA EGFR ZBTB38 MMP14 PLAUR SGCE RBBP4 SH2D4A RRAS PCBD1 CTTN CACNA2D3 XYLT1 WWTR1 ADORA2B LAT ST6GALNAC2 SEMA3A AKR1C1 TMEM170B NCF4 F2RL1 TGIF1 PIK3CG ITGB1 ZNF708 TBC1D2 RAB11FIP5 KRT80 BEX1 S100A2 SOX9 GCSAM SLC38A5 RUBCNL RFXAP DSG2 CDC14B PHLDB2 ORC1 MIMS2 SH2D3C PLPP3 EVI2B TMBIM1 FLNC BAIAP2L1 PRSS23 PAG1 EVL MID1 TNC FBXO32 TPBG EVA1A NFATC3 ITGA4 IGF2BP2 LBR EGR1 TPST1 HLA-DPA1 E2F8 ACTN1 LIMCH1 LAYN TSPAN6 FMNL2 ZNF100 FLI1 SERPINE2 TMEM131L NFIB MLPH GMFG CDC42BPB WDFY4 EXT1 TFPI RHPN2 EFEMP2 TNNT1 SFN ENC1 DOCK8 IL13RA1 FOXC1 PAM LUM FOXQ1 BTK ANXA3 CAMSAP2 INHBA FAM241B DUSP23 NT5E CD151 WASL AHNAK2 GRK3 CHST11 SPATS2L MYC METRNL SPARC MOCOS CTSZ ANXA2 CYFIP2 CYB5R2 LAMP5 ITGB2 SLC16A4 RGS20 TIMP2 ITGA6 DIP2C MYO1C SGK1 IRF8 AKR1C2 RHEX AMIGO2 APLP2 DUSP2 CD9 CA12 CCN2 SERPINE1 ST6GAL1 PVRIG IL2RB ZNF107 SULF2 TBX3 SLCO1B3 GPC1 COL5A1 LSR SATB1 MMP1 RBFOX2 NRN1 ATP9A CAV2 POU2AF1 FZD6 GIPC1 RGS16 STEAP1 BAG3 CSF2RB AKNA PLK2 CLEC11A CXCL2 DKK1 CLEC2B TUBB2A LPXN CPE CST3 PAWR LMNB1 RHOBTB3 NUP210 TGM2 CENPU TMEM51 TCF4 GNA15 PLEKHO1 KRT17 GALNT11 CD83 UGT3A2 AHR SERTAD4 SIX4 DUSP5 LAPTM5 ZNF462 IGLL1 COPZ2 WLS CD55 LRRC8C KRT19 SERPINH1 CAST ICAM2 THBS1 ELF3 CD70 TGFBI ASAP2 TRAF3IP3 POPDC3 PGAP4 TANC1 LMO2 GIMAP2 SELENOW PALLD PMP22 BLM E2F2 S100A14 DOCK2 GOLM1 CLDN7 PIR CTSA EPS8 LCP1 TACC2 CDH2 SPRY2 SLC43A1 GZMB NAV2 EPHA2 TWF1 LAT2 NASP HCFC1R1 DLC1 GATA6 IFT43 NMU DEF6 RBPMS GNG12 AREG AXL NINJ1 NHSL3 LEF1 FOSL1 LGALS3 FGFBP1 CLDN1 BIN2 PPP1R13L S100A13 VAV1 LAMB1 INTS6L CENPV KRT81 PLEC PLXNB2 SAT1 HSPA1B ITPRIPL2 FERMT2 NCKAP1 TOP2B OSBPL1A ALDH2 SUSD3 STAT5A ARMH1 SYK ADGRL2 PHLDA1 GEM FAM43A C1R SRPX ITGAV UGCG CKAP4 TCEAL9 LARP6 TUSC3 MAP4K1 ENAH FNBP1 PRKD1 ADAMTS1 NUPR1 NECTIN2 FBXO43 MGAT4B PARVA RASSF2 YES1 SQSTM1 UACA ITGA2 SERINC2 TPM2 ADM ITGAL EMP1 RAB17 PRXL2C HCLS1 DCBLD2 HLA-DQB1 RBM38 TNFRSF11B TJP1 CD48 DHX32 MYB PXK CCL3 SNX9 HES1 GAS6 FHL2 BACE2 CYFIP1 GBP3 DOCK11 CCDC28B MVP MOB3A DDR1 TNFRSF12A ITGB5 PRRG1 GNPDA1 GPNMB TSPO MYLK TMEFF2 ALK AGR2 CNTRL DKK3 LAMC1 UPP1 NQO1 SYTL2 PTPRC GAS2L3 BDNF DUSP1 PKP3 SCG2 CXCL1 PRR15 CAVIN1 CTSB SLC25A19 SRXN1 THSD4 HSPB8 PLOD2 HMGN5 ZNF22 RRAGD KIFC3 CD44 CD59 TNFRSF21 YAP1 ARHGEF6 LTBR CAPN2 PDIK1L PLEKHA1 RAMP1 CDC42EP3 ARHGAP30 TWIST1 JAKMIP2 IGFLR1 MYO1B GALNT3 CEBPD MXRA7 INHBB HTRA3 CALD1 CCN1 RAB31 MT1E TEAD4 CDCP1 GPRC5C CCDC80 PLOD1 CD3D GNA11 USP44 MX1 SNX7 SPINT2 SOWAHC CD109 IFI27 SDC2 VASN COL18A1 DPYSL3 HIBADH MYOF LGALS3BP TFAP2C MET TSPAN8 IGFBP6 CARD8 NPDC1 PRKAG2 PYGL CLIP4 IFITM3 NIBAN2 FJX1 TSPAN15 N4BP2 TM4SF1 AFAP1 RAB13 SLAIN1 GPX2 SQOR MISP NR2F2 LY6K MANBAL TMC4 DCK SERPINB6 RUNX3 PAPSS2 FUCA2 LAMC2 LIMA1 CTSL STARD10 LMNA CCND3 ALDH5A1 SNAI2 CDC25A VRK1 ANK3 BCAR3 LGMN BCL9L MPP1 CAMK2N1 S100A10 GRAMD2B TUBB6 KIF15 ZFP82 APBB1IP PPIC TUBB3 MLF1 GYPC RTL8C PLAT CAP2 ID1 SLC17A9 MICALL2 RABGAP1L PDP1 FES TAF5 EDN1 SMARCA1 LRP11 HMGB1 GPRC5A P3H4 TSC22D1 BIN1 CXCR4 F3 RHOD MTCL1 HEBP1 C4orf46 APP P4HA2 ALDH1A3 CTBP2 MCM2 NELL2 PTGES AP1M2 CRIM1 ALPK2 ANXA1 MND1 TNFSF13B HLA-DRB5 GPX8 COL16A1 MPZL2 ZNF92 TSPAN13 FAM117A SDC1 NLRC3 MICAL1 FTH1 IQGAP2 ZNF711 HSPA1A BATF3 SLC67A1 CADM1 ANXA4 DOCK10 DAB2 CBR1 SEMA3C BCL11B ACAP1 TFPI2 CDS1 CNN3 ITGA3 CD247 ESRP2 PTK2 PTPN12 PLEK2 BATF MGST1 SHC1 TCEAL3 CD74 HTRA1 S1PR4 RASEF ITM2A MYO1E CORO7 TMEM98 FLRT3 QPCT ARHGAP29 ANXA10 PLCL2 GULP1 THAP10 FN1 ACSL5 SRGN LCK LTBP2 TLCD1 C3 SACK1H LYL1 SRPX2 TNF GTF2IRD1 IRAG2 ADA FAT1 HVCN1 COL4A1 CD276 CAVIN3 BLVRB ARHGAP4 PRNP BHLHE40 SELL EFNA1 LAMB3 NFKBIZ FKBP10 FNDC3B ALDH3A2 SH3D19 WWC2 ABCC3 FERMT3 PIK3AP1 MYCBP2 RFTN1 MDK RAC2 CHI3L2 TIFA WIPI1 SHROOM3 TMEM45A RARRES1 POLQ ERRFI1 BEND5 PTPN6 PACSIN3 IGFBP2 CD53 ARHGAP45 MITF CDH1 DPCD P2RX5 MARCKS PTGR1 MYO1G APOBEC3G LAMA3 CDH3 KDELR3 FRMD6 KLF5 C19orf33 CEP15 RIN2 NEK6 GIMAP7 SLFN11 SLC43A3 MPDZ LGALS1 LOXL1 C16orf54 TRIM2 CELSR1 EFEMP1 LAPTM4B LY75 PTPN22 KRT8 GSN INPP1 GSDME PDGFC BAHCC1 CFL2 COL12A1 MBOAT2 ASPH PLPP2 FSTL1 LIG1 PLCG2 KLF4 PDE7A PLAU RAG1 CORO1A CCND1 RNF128 GLCCI1 PRKCB PPP1R26 AHNAK AKAP12 DSP ATF5 CRAT KRT18 EMB S100A16 TLE1 SNX24 TBC1D10C STC2 AVPI1 SPR TGFB1I1 ATAD5 ARHGDIB CLIC3 BAMBI CLDN4 MATK CTNNA1 OPTN CTDSPL CSK MYL9 KRT7 CALU MEIS1 TM6SF1 AGRN RAB25 ATP8B1 DNAJC12 CTSV ADGRA3 CEMIP2 SDC4 STAP2 RBMS3 ARID3A PINK1 PLS3 VEGFC AJUBA SAMSN1 PYCARD RAI14 IL2RG SVIL ARHGEF5 EPB41L4B TIMP3 DUSP4 PTPRK SSBP2 TSPAN4 SLC44A3 APOBEC3B COL4A2 ME1 SIPA1L2 ATP1B1 GDF15 PTPRF STK10 HES4 IER3 MYO1F HHEX RND3 ADAM9 DHRS3 MAP1B TACSTD2 TPM1 CBFA2T3 CTSS PXDC1 MATN2 FAM114A1 KRT15 ACSS1 PNPLA3 BCL2 GAS1 ASPHD1 COL8A1 ARHGEF10
